Paper: PMC13813419 (part 4 of 4)
Source: Rummagene, which extracts columns of genes from supplementary tables. Genes are given as human symbols even where the study used another organism, and not in the table's order.

Column: 13073_2026_1752_MOESM8_ESM.xlsx-DEG-deg
Genes (1568): A2M, ABCA1, ABCA2, ABCA8, ABCC4, ABCD2, ABHD3, ABI3BP, ABR, ABTB2, ABTB3, ACACB, ACAN, ACAT2, ACOT11, ACSBG1, ACSL6, ACSS1, ACTG1, ACTN1, ACTN2, ADAM12, ADAM28, ADAM33, ADAM9, ADAMTS17, ADAMTS19, ADAMTS20, ADAMTS3, ADAMTS5, ADAMTS6, ADAMTS9, ADAMTSL1, ADAMTSL3, ADAP2, ADARB2, ADCY1, ADCY7, ADCY8, ADGRA3, ADGRG1, ADGRL2, ADGRV1, ADIPOR2, ADORA3, ADRA1A, ADRA1B, AEBP2, AFAP1, AFAP1L2, AFF1, AFF2, AFF3, AGAP1, AGBL1, AGT, AHCYL2, AK5, AKAP13, ALDH1A1, ALDH1L1, ALK, ALOX5, ALPK1, AMER2, AMZ1, ANGPTL4, ANK1, ANKFN1, ANKRD29, ANKRD30B, ANKRD33B, ANKRD44, ANKRD55, ANLN, ANO3, ANO4, ANOS1, ANTXR1, AOAH, AP1B1, AP1S2, APBB1IP, APCDD1, APLP1, APOD, APOE, APOLD1, AQP4, ARAP2, ARHGAP10, ARHGAP12, ARHGAP15, ARHGAP18, ARHGAP22, ARHGAP23, ARHGAP24, ARHGAP25, ARHGAP26, ARHGAP28, ARHGAP29, ARHGAP31, ARHGAP42, ARHGAP6, ARHGEF10, ARHGEF26, ARHGEF4, ARHGEF6, ARID1B, ARID4B, ARID5B, ARL17B, ARL4C, ARNT2, ARPP19, ARPP21, ARX, ASIC2, ASIC4, ASPA, ASPNAT, ATG4C, ATP10B, ATP13A4, ATP1A2, ATP1B2, ATP8B1, ATP8B4, B3GALT1, B3GLCT, B3GNT5, B4GALNT3, B4GALT1, BACE2, BACH1, BACH2, BAG3, BAIAP2, BASP1, BAZ2B, BBX, BCAN, BCAR3, BCAS1, BCAS2, BCHE, BCL11A, BCL11B, BCL2, BDNF, BEX1, BEX2, BHLHE22, BHLHE41, BICC1, BIN1, BIN2, BLNK, BMAL2, BMP2K, BMP6, BMPER, BMPR1B, BNC2, BRINP2, BTG1, C10orf90, C1QA, C1QL1, C3, C8orf34, CA10, CA2, CA3, CA8, CABLES1, CABP1, CACHD1, CACNA2D2, CACNB2, CACNG2, CACNG3, CACNG4, CADPS2, CALB2, CALCRL, CALD1, CALM1, CALN1, CAMK2A, CAMK2D, CAMK2G, CAMK2N1, CAMTA1, CAPN3, CAPZB, CARD11, CARMIL1, CARNS1, CBLN2, CBR1, CCBE1, CCDC3, CCDC85A, CCDC88A, CCK, CCL3, CD163, CD22, CD36, CD38, CD4, CD53, CD74, CD83, CD84, CD86, CDH12, CDH13, CDH18, CDH20, CDH22, CDH4, CDH6, CDH7, CDH8, CDH9, CDHR3, CDK18, CDK19, CDK6, CDKN1A, CDKN2D, CEBPD, CECR2, CELF4, CEMIP, CEMIP2, CEP85L, CERCAM, CFAP161, CFAP299, CFAP46, CHD7, CHN1, CHN2, CHRDL1, CHRM2, CHRM3, CHRNA2, CHRNA7, CHST11, CHST15, CHST9, CIT, CLDN11, CLDND1, CLEC2L, CLIC4, CLK1, CLMN, CLMP, CLSTN2, CLU, CLYBL, CMKLR1, CMTM7, CMTM8, CMYA5, CNDP1, CNKSR3, CNN3, CNP, CNR1, CNTN2, CNTN3, CNTN4, CNTN5, CNTN6, CNTNAP2, CNTNAP3, CNTNAP3B, CNTNAP4, CNTNAP5, COBL, COBLL1, COL11A1, COL12A1, COL15A1, COL21A1, COL24A1, COL25A1, COL4A1, COL4A2, COL4A5, COL5A2, COL5A3, COL9A1, COLEC12, COLGALT2, CPE, CPED1, CPLX1, CPLX2, CPM, CPNE4, CPNE8, CPQ, CRACD, CRACDL, CRB1, CREB5, CREG2, CRH, CRIM1, CRTAC1, CRYAB, CRYM, CSF1R, CSF2RA, CSF3R, CSGALNACT1, CSMD1, CSPG5, CSRNP3, CSRP2, CST3, CTNNA3, CTSB, CTSZ, CUEDC1, CUX1, CUX2, CX3CR1, CXCL14, CXXC4, CYFIP1, CYTH4, DAAM2, DAB1, DACH1, DCC, DCHS2, DCLK2, DCX, DDAH1, DDIT4, DDR2, DENND3, DEPTOR, DGKB, DGKG, DHFR, DIAPH2, DIO2, DIP2B, DIRAS2, DISC1, DISP1, DLC1, DLGAP2, DNAH10, DNAH6, DNAH7, DNAJA1, DNAJA4, DNAJB1, DNAJB6, DNAJC6, DNMT3A, DOCK1, DOCK10, DOCK11, DOCK2, DOCK4, DOCK5, DOCK6, DOCK8, DPF3, DPP10, DPP6, DPY19L1, DPYSL3, DRAXIN, DRC11, DSCAM, DUSP1, DUSP16, DYSF, E2F3, ECHDC2, EDIL3, EEPD1, EFEMP1, EFHD1, EFNA5, EGFR, EGR1, EIF1B, ELAPOR2, ELAVL2, ELF1, ELF2, ELFN1, ELL2, ELMO1, ELOVL5, EML1, EML6, EMP1, ENC1, ENOSF1, ENPP2, ENPP6, ENTPD1, ENTPD3, ENTREP1, ENTREP2, EPB41, EPB41L2, EPB41L4B, EPHA3, EPHA4, EPHA5, EPHA6, EPHA7, EPHB1, EPHB6, EPN2, EPS8, ERBB4, ERBIN, ERMN, ESRRG, ETNPPL, ETV1, ETV6, EVA1C, EYA1, EYA2, EYA4, EZH2, F13A1, F3, FA2H, FABP7, FAM107A, FAM107B, FAM124A, FAM13A, FAM13C, FAM149A, FAM163A, FAM184A, FAM241A, FAR2, FAT1, FAT3, FAT4, FAXDC2, FBLN7, FBN2, FBXL7, FBXO32, FCGR2A, FCGR2B, FCHSD2, FDFT1, FERMT1, FGD2, FGD4, FGF13, FGF14, FGFR1, FGFR2, FGFR3, FHIP1A, FHIT, FHL2, FIGN, FLI1, FLRT2, FMN1, FMNL3, FNDC1, FNDC3B, FOLH1, FOXN3, FOXO1, FOXP1, FOXP2, FRAS1, FREM1, FRMD3, FRMD4A, FRMD4B, FRMD5, FRMD6, FRYL, FSTL4, FSTL5, FTH1, FTL, FUT8, FYB1, FYN, GAB1, GAB2, GABRA1, GABRA2, GABRA5, GABRG1, GABRG3, GAD1, GAD2, GALNT10, GALNT13, GALNT14, GALNT17, GALNT9, GALNTL6, GBE1, GCNT2, GFAP, GFRA1, GFRA2, GHR, GINS3, GJA1, GJC1, GLDN, GLI3, GLIS3, GLRA2, GLRA3, GLUD1, GLUL, GNA14, GNAL, GNB4, GNG12, GNG7, GPBP1, GPC5, GPC6, GPCPD1, GPM6A, GPNMB, GPR149, GPR158, GPR17, GPR183, GPR37, GPR37L1, GPR85, GPRC5B, GRAMD1C, GRAMD2B, GREB1L, GREM2, GRIA1, GRIA4, GRID2, GRIK1, GRIK2, GRIK3, GRIN2A, GRIN2C, GRIN2D, GRIN3A, GRIP1, GRM1, GRM3, GRM4, GRM7, GRM8, GSG1L, GSN, GTF2I, GTF2IRD1, GUCY1A1, GULP1, H2AC6, H3-3B, HCK, HCN1, HCRTR2, HEPACAM, HEPN1, HERPUD1, HES5, HFM1, HHIP, HIC2, HIF1A, HIF3A, HIP1, HIPK2, HIVEP1, HIVEP2, HIVEP3, HK2, HMBOX1, HMGB1, HMGCR, HMGCS1, HMGN3, HMOX1, HOMER1, HPCAL1, HPGDS, HPSE2, HS3ST1, HS3ST2, HS3ST4, HS3ST5, HS6ST3, HSP90AA1, HSPA1A, HSPA1B, HSPA5, HSPA8, HSPB1, HSPD1, HSPH1, HTR1E, HTR2A, HTR2C, HTR7, HTRA1, HUNK, HYCC1, ID1, ID2, ID3, ID4, IDI1, IFI16, IFNGR1, IGF1, IGF2BP2, IGF2BP3, IGFBP2, IGFBP5, IGFBP7, IGSF21, IGSF9B, IKZF1, IL12RB2, IL13RA1, IL18, IL1RAP, IL1RAPL1, IL1RAPL2, IL3RA, IL6R, IL6ST, IL7, INPP4B, INPP5D, INSIG1, INTS12, IPCEF1, IQCJ-SCHIP1, IQGAP1, IQGAP2, IRAG1, IRAG2, IRAK3, ISLR2, ITGA11, ITGA2, ITGA8, ITGA9, ITGAM, ITGAX, ITGB5, ITM2B, ITM2C, ITPKB, ITPR1, ITPR2, JAM3, JARID2, JAZF1, JCAD, JPT1, JUN, JUNB, JUND, KANK1, KAT2B, KAZN, KBTBD12, KCNAB1, KCNC2, KCND3, KCNH1, KCNH5, KCNH7, KCNH8, KCNIP1, KCNIP4, KCNJ10, KCNJ3, KCNK1, KCNK10, KCNK13, KCNK2, KCNMB2, KCNMB4, KCNN3, KCNQ1, KCNQ5, KCNS3, KCNT2, KCTD1, KCTD16, KCTD8, KHDRBS2, KHDRBS3, KIAA1217, KIAA1549, KIAA1671, KIAA1755, KIF13A, KIF13B, KIF26B, KIF6, KIRREL1, KIRREL3, KIT, KITLG, KLF12, KLF6, KLF7, KLHDC8A, KLHL1, KLHL14, KLHL29, KLHL32, KLHL4, KLHL5, KMO, KMT2A, KMT2C, KSR2, L3MBTL4, LAMA2, LAMA3, LAMA4, LAMB1, LAMP2, LAMP5, LANCL1, LAPTM5, LAT2, LCOR, LCORL, LCP2, LDB2, LDB3, LDLR, LDLRAD3, LGI1, LGR4, LGR5, LHFPL2, LHFPL3, LHFPL6, LHX2, LHX6, LIFR, LIMS1, LINGO2, LMO3, LMO4, LMTK1, LPAR1, LPAR6, LPCAT2, LPGAT1, LPL, LRCH1, LRFN2, LRIG1, LRMDA, LRP2, LRRC3B, LRRC63, LRRFIP1, LRRFIP2, LRRK1, LRRK2, LRRN1, LST1, LTBP1, LUZP2, LY86, LYN, LYPD6, LYPD6B, LYVE1, MAF, MAFB, MAG, MAL, MAML2, MAML3, MAN1A1, MAN1C1, MAN2A1, MANBA, MAP3K1, MAP3K5, MAP7, MAPK4, MARCHF11, MARCHF3, MARCKSL1, MAST3, MBNL1, MBNL2, MBP, MCC, MCHR2, MCTP1, MCTP2, MCUB, MDGA1, MEF2A, MEF2C, MEGF10, MEGF11, MEIS1, MEIS2, MERTK, METRN, MFGE8, MGAT4A, MGST1, MICAL2, MIS18BP1, MITF, MKI67, MKNK1, MKX, MLC1, MLIP, MLKL, MLLT3, MMD2, MME, MMP16, MN1, MOB3B, MOBP, MOG, MOXD1, MPPED1, MS4A4A, MS4A6A, MSI2, MSMO1, MSN, MT1X, MT2A, MT3, MTHFD1L, MTUS1, MTUS2, MVB12B, MYLK, MYO10, MYO16, MYO1B, MYO1D, MYO1E, MYO1F, MYO5B, MYOM2, MYRF, MYRIP, MYT1, MYT1L, NCAN, NCK2, NCKAP1L, NCKAP5, NCOA1, NCOA2, NCOA7, NCOR1, NCOR2, NDNF, NDRG2, NDST3, NDST4, NECAB1, NECAB2, NEK6, NELL1, NETO1, NETO2, NEUROD2, NEUROD6, NFASC, NFATC2, NFIA, NFIB, NFIX, NFKBIA, NFKBID, NGEF, NHS, NHSL1, NIPAL2, NKAIN3, NLGN4Y, NLRP3, NMBR, NNAT, NOS1, NPAS1, NPAS2, NPAS3, NPC1, NPL, NPNT, NPTX1, NPTXR, NPY, NPY1R, NR2F2, NR3C1, NR3C2, NR4A2, NREP, NRG1, NRGN, NRIP3, NRP1, NRXN3, NSG1, NT5DC1, NTN1, NTN4, NTNG1, NTNG2, NUAK1, NWD1, NWD2, NXN, NXPE3, NXPH1, NXPH2, NYAP2, OAF, OCA2, OLFM1, OLFM2, OLFM3, OLIG1, OLR1, OPALIN, OPHN1, OSBPL10, OTOGL, OTULINL, OXR1, P2RX7, P2RY12, P4HA1, PAG1, PALD1, PALLD, PALM2AKAP2, PALMD, PAM, PAMR1, PAPLN, PAQR8, PARD3, PARD3B, PARM1, PAWR, PBX1, PBX3, PCDH11X, PCDH11Y, PCDH15, PCDH19, PCDH9, PCP4, PCP4L1, PCSK1N, PCSK2, PCSK5, PCSK6, PDE10A, PDE1A, PDE1C, PDE3A, PDE3B, PDE4B, PDE7B, PDE8A, PDE8B, PDGFC, PDGFD, PDGFRA, PDGFRB, PDK4, PDLIM5, PDZD2, PDZRN3, PDZRN4, PEG10, PELI1, PELI2, PENK, PEX5L, PFKFB3, PGAP1, PGCKA1, PGM5, PHACTR1, PHACTR2, PHF21A, PHF21B, PHLDB1, PHLDB2, PHLPP1, PIAS1, PID1, PIEZO2, PIK3AP1, PIK3C2B, PIK3R5, PIP4K2A, PIP5K1B, PITPNC1, PKNOX2, PKP2, PKP4, PLA2G4A, PLAAT1, PLAAT3, PLAGL1, PLCB4, PLCE1, PLCG2, PLCH1, PLCL1, PLCXD3, PLD1, PLD5, PLEKHA7, PLEKHG1, PLEKHH1, PLEKHH2, PLLP, PLP1, PLPP3, PLPP4, PLPPR1, PLS1, PLS3, PLVAP, PLXDC2, PLXNA4, PMEPA1, PMP22, PNOC, POLR2F, PON2, POSTN, POU2F2, POU3F2, POU3F3, POU6F2, PPARGC1A, PPFIBP1, PPM1H, PPP1R14A, PPP1R15A, PPP1R16B, PPP1R3C, PPP4R4, PRAG1, PRB2, PRDM16, PRELID2, PREX1, PREX2, PRICKLE1, PRKAG2, PRKAR2B, PRKCG, PRKD1, PRKG1, PRKG2, PROM1, PROX1, PRR16, PRR5L, PRRX1, PRSS12, PRSS23, PRUNE2, PSD2, PSEN1, PSMA1, PTAFR, PTAR1, PTCHD4, PTGDS, PTGES3, PTK2B, PTMS, PTN, PTPRB, PTPRC, PTPRD, PTPRE, PTPRK, PTPRM, PTPRR, PTPRT, PTPRZ1, PVALB, PXK, QDPR, QKI, RAB20, RAB27B, RAB31, RAB3B, RAD51B, RAI14, RALYL, RANBP3L, RAP1A, RAP1GAP2, RAPGEF1, RARB, RASGEF1C, RASGRF1, RASGRF2, RASGRP3, RASSF8, RBFOX1, RBFOX3, RBM47, RBMS1, RBMS3, RBPJ, RCAN2, RCSD1, REL, RELN, RERE, RERG, RERGL, RETREG1, RFTN1, RFTN2, RFX2, RFX3, RFX4, RGMA, RGS10, RGS12, RGS20, RGS6, RHBDF2, RHBDL3, RHOJ, RIMBP2, RIN2, RIN3, RIPOR2, RIT2, RNASE1, RNF144B, RNF213, RNF220, ROBO1, ROBO2, ROR1, RORA, RORB, RPH3A, RPRM, RREB1, RSPO2, RSPO3, RTN4RL1, RUBCNL, RUNX1, RUNX1T1, RUNX2, RXFP1, RYBP, RYR1, RYR2, RYR3, S100B, S100Z, SAMD12, SAMD3, SAMD4A, SAMD5, SAMSN1, SASH1, SAT1, SATB2, SCARA3, SCD, SCG2, SCG3, SCMH1, SCN1A, SCN9A, SCUBE1, SDK1, SDK2, SEC14L5, SEC24D, SEL1L3, SELENOP, SEMA3A, SEMA3C, SEMA3E, SEMA4D, SEMA5A, SEMA5B, SEMA6A, SEPTIN4, SERINC5, SERPINB9, SERPINE2, SERPINH1, SETBP1, SEZ6L, SFMBT2, SFRP1, SFXN5, SGCD, SGCZ, SGK1, SH2B3, SH3D19, SH3TC2, SHC3, SHISA6, SHROOM3, SHROOM4, SHTN1, SIAH3, SIDT1, SIK3, SIPA1L2, SIRAL2, SIRT2, SKAP2, SKI, SLA, SLAIN1, SLC12A2, SLC13A3, SLC14A1, SLC15A2, SLC16A10, SLC17A7, SLC1A1, SLC1A2, SLC1A3, SLC22A10, SLC22A15, SLC22A3, SLC24A2, SLC24A3, SLC24A4, SLC25A13, SLC25A18, SLC25A48, SLC26A3, SLC26A4, SLC27A6, SLC2A5, SLC30A3, SLC35F1, SLC35F3, SLC35F4, SLC38A11, SLC39A11, SLC39A12, SLC44A1, SLC4A4, SLC4A7, SLC5A11, SLC6A1, SLC6A11, SLC7A11, SLC7A8, SLC8A2, SLC9A9, SLCO1A2, SLCO1C1, SLCO2B1, SLCO3A1, SLCO5A1, SLIT2, SLIT3, SMAD2, SMAD3, SMAP2, SMOC1, SNED1, SNRPN, SNTB2, SNTG1, SNX22, SOCS6, SORCS1, SORCS2, SORCS3, SORL1, SORT1, SOX10, SOX11, SOX4, SOX5, SOX6, SOX8, SP100, SPARCL1, SPATA6, SPHKAP, SPNS2, SPOCK3, SPP1, SPTLC2, SQLE, SRCIN1, SREBF2, SRGAP2, SRGN, SRM, SRRM4, SST, ST18, ST6GAL1, ST6GAL2, ST6GALNAC3, ST6GALNAC5, ST8SIA2, ST8SIA4, ST8SIA5, STAC, STARD13, STARD9, STIP1, STK32A, STK32B, STK33, STMN1, STMN2, STON2, STXBP6, SULF1, SULF2, SUN2, SUSD4, SUSD6, SV2B, SV2C, SYK, SYN3, SYNDIG1, SYNE2, SYNJ2, SYNPO2, SYNPR, SYT4, SYT6, SYT9, SYTL2, TAC1, TAC3, TACR1, TAFA1, TAFA2, TAFA4, TAL1, TANC1, TBC1D12, TBC1D22A, TBC1D4, TBL1X, TBR1, TBXAS1, TCERG1L, TCF12, TCF4, TCF7L1, TCF7L2, TEAD1, TENM1, TENM2, TENM3, TESC, TESK2, TESPA1, TF, TFDP2, TFEB, TFEC, TFRC, TGFB1, TGFBR1, TGFBR2, THEMIS, THRB, THSD4, THSD7A, THSD7B, THY1, TIAM1, TIMP3, TLE4, TLL1, TMC7, TMEFF2, TMEM123, TMEM131L, TMEM132C, TMEM132D, TMEM144, TMEM163, TMEM165, TMEM196, TMEM63A, TMOD1, TMSB10, TMSB4X, TMT1A, TMTC1, TMTC2, TMTC4, TNC, TNFAIP3, TNK2, TNR, TNS1, TNS3, TOP2A, TOX, TOX2, TOX3, TP53TG5, TPCN1, TPD52, TPD52L1, TRA2B, TRERF1, TRHDE, TRIM2, TRIM36, TRMT9B, TRPC3, TRPC4, TRPC5, TRPC6, TRPM2, TRPM3, TRPS1, TSHZ2, TSHZ3, TSPAN18, TTLL7, TTYH1, TTYH2, TUBA1A, TUBA1B, TUBB, TUBB2A, TUBB2B, TULP4, UBASH3B, UBB, UBC, UGT8, UNC13C, UNC5B, UNC5C, UNC5D, USP53, USP54, USP6NL, USPL1, UST, UTRN, UTY, VAV1, VAV3, VCAN, VEGFA, VGF, VIP, VIPR1, VRK2, VSIR, VSNL1, VSTM2A, VSTM2B, VSTM2L, VWC2, VWC2L, WASF2, WDFY4, WIF1, WIPF1, WLS, WNT5B, WSCD1, XYLT1, YAP1, YBX1, YPEL2, YWHAH, ZBTB16, ZBTB18, ZBTB20, ZBTB46, ZC3HAV1, ZCCHC24, ZDHHC20, ZDHHC9, ZEB1, ZEB2, ZFHX3, ZFHX4, ZFP36L1, ZFPM2, ZFYVE16, ZHX2, ZHX3, ZKSCAN1, ZMAT4, ZNF292, ZNF337, ZNF365, ZNF385B, ZNF385D, ZNF462, ZNF521, ZNF536, ZNF608, ZNF704, ZNF710, ZNF804A, ZNF804B, ZNF827, ZNF98, ZNRF2, ZNRF3
